Paper: PMC9264648
Gene lists read by software from the paper's tables and supplementary files (Rummagene). Names were converted to human gene symbols, whatever the organism studied; row order is not kept.

Column: 13059_2022_2716_MOESM3_ESM.xlsx-C0P2-gene_id
Caption: the two very similar cell populations, T cells and NK cells. By using Monocle **3**  Additional file 3. Gene IDs for clusters presented in Fig. 5
Genes (246): TNFSF8, HBE1, ALPK3, MGST3, C5AR1, RUNX1T1, PPIF, DEPDC1, RHAG, KLRC2, HBA2, STK32B, ALOX5AP, PJA1, C1QA, NPL, S100A9, DAD1, ENDOD1, STOM, NKG7, GLRX5, AGFG2, MYBL1, CAV1, GALNTL6, GNG11, APMAP, TMBIM1, HS3ST3B1, FLNA, AKAP5, STX10, TP53I11, CTRB1, KLRC3, PLAAT4, BNC2, GZMA, RNF182, PARP10, APOBEC3G, FOXM1, TTYH2, KLRC4-KLRK1, CAVIN2, MANEA, SLC2A14, KCNN4, TBXA2R, TNFSF4, ARL16, MIMS2, PLTP, SLC4A8, EOMES, GIMAP6, PCDH17, GJA4, MTURN, PRF1, BIN1, BRME1, TKTL1, CAV2, ZNF273, SP140, LYSMD2, SCGB3A2, KLRK1, CLU, PTPRS, SLC1A3, CTSW, CADM1, DDR1, PDGFD, POMGNT1, CEBPB, CLDND2, OAS1, ACKR1, OAT, ARPC5L, NEB, CCDC191, CDKN1A, ANO9, KIF23, CDKN2D, SPTSSB, SLC35B2, PSMC3IP, PLP2, NAV3, GRIK1, ZBP1, GSAP, MYL4, PPOX, LYVE1, P2RY11, PGM3, SRL, ACOXL, MYO10, SH3BP4, FASLG, VNN2, RASA3, RHCE, STX12, KLRC1, SLC38A5, PDLIM1, S1PR5, HIF3A, SEMA6A, E2F8, MEF2C, SLC4A4, TUBA4A, CD160, SNAP25, NFIA, NDC80, CIB2, DSCAML1, CNR2, KCNA3, CMC1, FBXO6, BCL2L14, MRPL50, CLPTM1L, TPST2, SHKBP1, TMOD1, MAPDA, GCA, GBP3, HBG2, SLC37A4, PCSK6, POLR1B, HOPX, AZIN2, EPB41L1, HSPA13, TMTC1, TESC, SERTAD3, MARCKSL1, ESPL1, ABCA2, PRSS23, HBB, PDK4, TMEM144, KLRD1, DAB2, HVCN1, CTBS, DGKQ, MATK, IFITM1, PPP2R2B, F8, HBA1, IDH3A, CD34, GNLY, IRF7, PYHIN1, PXYLP1, WLS, IL2RB, SNX11, SYNE1, TGFBR3, RELN, NCR1, HBZ, ASAP3, PLAC8, SLC27A5, CCDC126, SALL2, CLIC2, TIFA, SLC6A9, PTPN14, CTSS, CDC23, PLEK, IL18RAP, CEP78, RASSF4, MEIS2, SGPL1, ELFN1, RGS17, H2BC5, GPA33, ABHD17A, POGLUT1, SGCG, CYRIA, ARVCF, LYL1, EID2, SLC46A3, IL15, RPS27L, BPGM, KRT10, BMP5, B3GALNT1, VCAM1, IFITM10, BASP1, DGKD, CDH2, TRMT11, AQP1, CLN8, RAB27B, FBXL14, CHPF, FGR, SERPINE2, SLC35G2, MYOZ2, ZBTB38, BAALC, SLC2A1, PRDM1, HBG1, LAX1, ARNT2, SAMD3, NAGLU, GZMM, ZFYVE28, XBP1, ALPL

Column: 13059_2022_2716_MOESM3_ESM.xlsx-C1P2-gene_id
Caption: the two very similar cell populations, T cells and NK cells. By using Monocle **3**  Additional file 3. Gene IDs for clusters presented in Fig. 5
Genes (145): ATP2C1, NLGN4Y, TBC1D12, PDE9A, TMIGD2, JMY, CLIP2, DYSF, ZFYVE9, KIF7, LRP12, MBOAT2, FAM43A, SYT3, TEX30, MCF2L2, ITSN1, SCART1, RASSF8, CPA6, SPATS2L, ZNF175, FAM174B, CTNND2, TSPO, SLC25A21, XYLB, NEO1, ABCA1, KCNMB4, WHRN, AKAP12, ARHGAP6, CPB1, PCDH9, PLXNA1, PRR5, RUNX2, ZBTB16, DEPTOR, FSTL4, ALDOC, PRAM1, ZBED4, RNF19B, DOK4, SAMD4A, IL1R1, NCS1, FRY, PRKCE, MAP3K8, VWA5A, ANKRD33B, CA2, WNT5B, ANKRD6, MAGI3, HDAC9, TNFRSF21, ITGAE, KMT5A, ALS2, MED12L, PCDHGA2, ABTB2, FSD1, BRSK1, MAPK12, BIRC3, SPRY1, SCN9A, BCAS1, RNF152, DLL1, CPVL, EPS8L2, PRKG1, CEACAM1, ATF5, DNER, GNA15, GRAMD2B, MYO6, KHDRBS2, RYR1, MITF, TNFSF11, PRMT9, PHACTR2, KIAA1958, TIPARP, CA3, LNX1, CDH4, KIT, SMAP1, DOK7, FERMT2, IL4I1, PRKD1, ADCY6, PERP, TRAM2, OPCML, GNA14, HAUS5, RNF157, SORCS1, DAGLB, CHRM3, BRD1, OSBPL10, COL26A1, PRICKLE2, SLC24A3, SH3RF3, INPP5A, RPS6KA5, PLXDC2, LTA4H, MEAK7, MAP3K7, PTPN22, CFAP36, HPGDS, NALF1, XKR6, EML6, EFCAB8, PLCB4, TMPRSS3, TNFRSF25, RELB, GRM7, LZTFL1, MAPKAPK2, TBC1D31, COLQ, COLEC12, PGS1, SPECC1, SPRED2, KCNIP4, JADE3

Column: 13059_2022_2716_MOESM3_ESM.xlsx-C0P6-gene_id
Caption: the two very similar cell populations, T cells and NK cells. By using Monocle **3**  Additional file 3. Gene IDs for clusters presented in Fig. 5
Genes (139): RAB3A, SLC16A3, TP53RK, NEU1, TNFRSF25, ATP10A, SLC43A1, XKR6, TFPT, IPCEF1, MYH9, PAX5, PLCD1, RCAN3, COX14, HEBP2, ABCA2, SLC25A21, BPGM, TSC22D3, SAMD3, SHKBP1, CAMK2D, PRKD1, SPECC1, CCDC186, EPAS1, LPXN, PYHIN1, GIMAP6, TMBIM1, PCSK6, IL18R1, THG1L, GCH1, PRELID3B, EOMES, APOL3, ANKH, FNDC3B, NALF1, GBP3, SPATS2L, LYZ, IGSF11, GPCPD1, CTTNBP2, ADAM15, TMEM183A, HBA2, HEXIM2, CD248, CSF1, NR1D2, TSPAN18, CD40LG, PLAC8, TSHZ2, SRC, PLP2, MATK, CLNK, MACROH2A2, BRSK1, IL12RB1, EML5, MCAM, SH3RF3, CNKSR3, ZNF48, CDC14A, CALD1, MOSPD1, PHACTR2, PDLIM7, BMPR1A, RELB, RARA, NICN1, CRTAM, EML4, WHRN, BIN2, ADCY6, SP140, ADAM23, PDE4B, ETV3, OSBP2, MPP7, FAM178B, CLTCL1, AGFG2, MMP2, TGFBR3, CACNA1D, EXPH5, ILK, SERPINE2, UGCG, SAXO6, KLRC3, NPL, KCTD5, SLC16A9, NEK8, CPNE3, PPP1R15A, LOXL2, TRAK2, MAX, PIM2, LPAR5, GYPC, GZMM, KCNQ3, ANKRD6, ARG2, DYSF, RAP1B, TSPAN9, TSPAN17, MYL9, SNX11, CEACAM1, APOBEC3G, TMEM71, TNFAIP3, VCAN, CDC42EP3, TTPAL, RPS6KA4, HPGD, DUSP16, EDA, GYG1, RARG, ZYX, CDH11

Column: 13059_2022_2716_MOESM3_ESM.xlsx-C2P6-gene_id
Caption: the two very similar cell populations, T cells and NK cells. By using Monocle **3**  Additional file 3. Gene IDs for clusters presented in Fig. 5
Genes (53): CHPF, FBXL14, PDK4, ASTN1, GLT1D1, PECR, GPX7, PARP10, GLRX5, RASA3, L1CAM, MYL7, C1D, OAS1, TESC, PRDX2, WNK3, SGTB, PIK3R2, BCL2L14, MTUS2, FAT4, SLC48A1, KEL, DEPDC1, LAX1, MYL4, KRT10, SEMA6A, LOC122539214, CD3D, STX12, HS3ST3B1, ZNF536, IFI6, TBC1D8, PPIF, GJA4, CD79A, AURKA, RGL1, ENO3, CCDC191, WLS, MTURN, CLU, TMEM178B, GMPR2, STX10, VSTM2L, ZNF589, ECE1, MAPK13

Column: 13059_2022_2716_MOESM3_ESM.xlsx-C4P6-gene_id
Caption: the two very similar cell populations, T cells and NK cells. By using Monocle **3**  Additional file 3. Gene IDs for clusters presented in Fig. 5
Genes (37): NFIL3, MATN2, SLC8A3, SORCS1, NEB, ACVR2A, SCART1, TSPYL2, OPCML, MAP3K8, MGLL, CRY1, XPNPEP1, EFCAB8, DNER, FADS3, CRPPA, FHL1, PTPN22, ZNF175, TNFSF11, MCOLN1, RELL1, STOM, IL7R, NBL1, RNF157, AKAP12, TGFA, CERK, COLQ, PRUNE1, UBE2D1, GRM7, SLA, MERTK, SMAP1

Column: 13059_2022_2716_MOESM3_ESM.xlsx-C0P7-gene_id
Caption: the two very similar cell populations, T cells and NK cells. By using Monocle **3**  Additional file 3. Gene IDs for clusters presented in Fig. 5
Genes (170): RTN2, EML5, NCS1, CTTNBP2, IL12RB1, RELB, MGLL, CYRIA, KLRB1, PRMT9, ZDHHC14, CHODL, ITGAE, GRM7, ZNF566, FERMT2, SLC47A1, WHRN, TRAM2, MAP3K9, PPP1R9A, CAP2, CRY1, NALF1, ANKRD33B, IFNGR1, TNFRSF25, TNFAIP3, OPCML, LNX1, KIAA0513, PLPP1, LTA4H, ATF5, CRPPA, CLTCL1, UBE2D1, ADCY6, ZBED4, IL4I1, SPRY1, SPECC1, MAP3K8, NR1D1, GALC, B4GALT1, TSC22D3, GDE1, TGFA, PLCD1, SMAP1, SLC37A1, NCAM1, PIP5K1B, MPZL3, VCL, RAB9A, MATN2, ZBTB16, EFCAB8, SPATS2L, ZFYVE9, ATP10A, BMPR1A, BLK, TGFBR3, SLA, KIFC3, KCNIP4, TBC1D31, SORCS1, ABLIM3, KHDRBS2, MARK1, CERK, APOL3, SOCS6, IPCEF1, CFAP36, SDF2L1, GFRA2, TMIGD2, CTNND2, FNDC3B, GNG12, COL27A1, SFMBT2, PTPRG, RUNX2, COQ8A, CCDC122, ITGA9, LINGO2, PRKD1, GIMAP6, EPAS1, EPS8L2, HUNK, RHOBTB1, ACSL1, ETV3, PSTPIP2, RGS9, MCOLN1, MAST3, FAM117A, MEIS1, BMP7, MYOM1, NR1D2, CDH4, GYG1, KCNJ3, BRD1, CDC14A, GADD45A, NTM, GCH1, IL7R, MAP3K7, FHL1, DYSF, L3MBTL4, MERTK, COLQ, NEO1, XKR6, PDE4B, SLC25A21, AKAP12, BRSK1, CA3, ASS1, RNF157, MATK, TSPYL2, TBC1D12, MYO6, STAB1, ACVR2A, PTPN22, OSBPL10, GPR34, COL4A4, SCART1, NEB, STOM, DOK4, GRAMD2B, RAP1B, FKBP11, PAX5, RARG, EHD3, SLC41A1, CADM4, ALDOC, TIPARP, ANKRD6, SNAP91, NOD1, MPV17L, MBNL2, ABCA3, SAMD4A, KIT, EML4, JMY, RNF19B, PLEK

Column: 13059_2022_2716_MOESM3_ESM.xlsx-C1P7-gene_id
Caption: the two very similar cell populations, T cells and NK cells. By using Monocle **3**  Additional file 3. Gene IDs for clusters presented in Fig. 5
Genes (54): TRAT1, PACSIN1, HHAT, PAQR9, TMEM8B, SLC27A5, SLC35G2, CD34, CIB2, TENM3, H2BC5, KPTN, TENM1, MSR1, NXPE3, TMSB15B, SNED1, LEF1, PLXDC1, MX1, NCF2, DAB2, DNM3, KREMEN1, GRIA1, GAP43, STMN2, BCL11B, RAB3D, SATB1, FAM219A, TESPA1, GNG11, LAT, CUX2, SNTG2, EBF1, SIAE, NMU, PTPRS, GAL3ST4, FGFR3, CADM1, ABCB9, MAPDA, DOK6, RUNX1T1, TRMT11, ZHX3, ATL1, RAB27B, MAL, KIFC2, KCNA3

Column: 13059_2022_2716_MOESM3_ESM.xlsx-C2P7-gene_id
Caption: the two very similar cell populations, T cells and NK cells. By using Monocle **3**  Additional file 3. Gene IDs for clusters presented in Fig. 5
Genes (114): CD40LG, NELL2, PLEK2, SERPINE2, RGMB, WWP1, APOL2, ICAM2, HBA1, MOSPD1, EPHA1, TTC27, HEBP1, NAAA, CXCL12, GCLM, RAB3A, VCAN, GBP3, VNN2, SMIM26, VCAM1, ACTN1, OSBP2, CD248, ZYX, EPSTI1, STEAP1B, RIOX2, GPRASP3, CAV1, IL21R, CTSS, MYO10, OAS1, FAM13A, ASAP3, ERLEC1, CD79A, CORO2B, PARP10, DUSP16, LOXL2, UBL3, UPP2, TRAF1, PRELID3B, STRADB, AP3M2, HBA2, ZNF536, LPAR5, SP140, GZMA, TFPT, GZMM, STX10, SH3RF3, RCAN3, BIN2, RSU1, CD2, WNK3, FAM178B, CNKSR3, TIFA, ADAM23, ABCA7, FXYD1, GCNT2, DPYSL5, SRC, SLC22A17, C1D, HPGD, CBX4, F8, HBG2, PDK1, IFI27L2, IGSF11, TPM1, DDI2, CALD1, UGCG, ABHD17A, PARP15, MPP7, PYHIN1, UROS, SIRPG, TPST2, QRSL1, NOP16, KLRC4-KLRK1, RNF123, GNB4, CCDC50, NPL, PRDX2, HEXIM1, C1QC, SAMD3, TXNDC5, BPGM, RPS27L, FSCN1, KRT10, CCDC106, SH3BGRL2, HS3ST3B1, ME1, TBXA2R, UFC1

Column: 13059_2022_2716_MOESM3_ESM.xlsx-C4P7-gene_id
Caption: the two very similar cell populations, T cells and NK cells. By using Monocle **3**  Additional file 3. Gene IDs for clusters presented in Fig. 5
Genes (53): NOSIP, WLS, PGBD5, GPA33, BMP5, TBC1D8, ARHGEF6, CHPF, SEMA6A, MTUS2, SGTB, ZNF589, CTSL, GNAZ, RASA3, PECR, FBXL14, RIPK3, EID2, GJA4, MEOX1, CD3D, SGPL1, STX12, KEL, SLC37A4, LOC122539214, PSMC3IP, LIMS2, ACTC1, MYL7, IFI6, CLPTM1L, CD5, CD27, LAX1, TESC, DAD1, RAI14, LY75, FBLN7, HVCN1, PANX1, L1CAM, POGLUT1, SPINT2, CCND1, MAPK13, MAFG, PDK4, MYL4, CDC23, CPNE4
